Source: Rummagene, which extracts columns of genes from supplementary tables. Genes are given as human symbols even where the study used another organism, and not in the table's order.

Genes (26): AIM2, CASP1, CASP3, CASP4, CASP5, CASP8, GSDMB, GSDMC, GSDMD, GSDME, GZMA, GZMB, IL18, IL1B, MAP3K7, MEFV, NAIP, NLRC4, NLRP1, NLRP3, P2RX7, PANX1, PYCARD, SARM1, STAT3, TLR4
Column: Table_2.xlsx-Sheet1-Unnamed_1
Caption: based on genes related to both canonical and non-canonical pyroptosis as previously described (19) (**Supplementary Table 2**)  Click here for additional data file

Genes (2136): A2M, ABAT, ABCA2, ABCC3, ABCC8, ABI3, ABLIM3, ABRACL, ACAA2, ACAP3, ACBD7, ACOT9, ACP5, ACSL6, ACSS3, ACTA2, ACTG2, ACTL6B, ACTN1, ACVR2B, ADA2, ADAM12, ADAM19, ADAM22, ADAM9, ADAMTS1, ADAMTS13, ADAP2, ADARB2, ADCY5, ADCYAP1R1, ADGRA1, ADGRB1, ADGRB3, ADGRE5, ADGRL1, ADGRL2, ADGRL4, ADGRV1, ADHFE1, ADM, ADORA1, ADPRH, AEBP1, AFAP1L1, AGAP2, AGTRAP, AHR, AIF1, AK2, AK4, AK5, AKAP12, AKAP6, AKR1C3, AKT3, ALCAM, ALDH2, ALDH5A1, ALDOC, ALOX5, ALOX5AP, AMER2, AMER3, AMH, AMIGO2, AMOTL2, AMZ1, ANG, ANGPT1, ANGPT2, ANGPTL2, ANGPTL4, ANKRD13B, ANKRD22, ANKRD24, ANKRD45, ANKS1B, ANO6, ANO8, ANTXR2, ANXA1, ANXA2, ANXA5, AP1S2, AP2S1, AP3B2, APBB1IP, APC2, APLN, APLNR, APOBEC3C, APOBEC3G, APOC1, APOL1, APOL4, APOL6, AQP1, AQP4, AQP5, AQP9, ARAP3, ARC, ARFGEF3, ARHGAP18, ARHGAP25, ARHGAP32, ARHGDIB, ARHGDIG, ARHGEF4, ARID5A, ARK2C, ARL4C, ARL9, ARMCX4, ARPC1B, ARPC5, ARPP21, ARSD, ARSF, ARSJ, ARVCF, ASB13, ASCL1, ASF1B, ASIC1, ASIC3, ASIC4, ASPHD1, ASPN, ASS1, ATAT1, ATCAY, ATF3, ATF5, ATOH8, ATP1A3, ATP2B2, ATP6V1G2, ATP8A1, ATP9A, ATRAID, ATRNL1, AURKA, AURKB, B2M, B3GALT2, B3GAT1, B3GNT5, B3GNT7, B4GALNT4, B4GALT1, BACE2, BASP1, BATF, BATF2, BATF3, BCAN, BCAR1, BCAS1, BCAT1, BCL2A1, BCL2L12, BCL3, BCL7A, BCR, BEST3, BEX1, BGN, BHLHE40, BIRC5, BLVRB, BMAL2, BMP2, BOP1, BRINP1, BRINP2, BRSK2, BSN, BST2, BTBD17, BTG3, BTN2A2, BTN3A2, C14orf132, C16orf89, C1QA, C1QB, C1QC, C1QL1, C1QTNF1, C1QTNF4, C1R, C1RL, C1S, C1orf162, C1orf54, C2, C3, C3AR1, C4B, C5AR1, C6orf141, C6orf15, C7, C7orf57, C8orf88, CA10, CA12, CA2, CA3, CA9, CABLES1, CABP1, CACNA1A, CACNA2D1, CACNA2D2, CACNG2, CACNG4, CACNG7, CADM2, CALCRL, CALD1, CALHM6, CALN1, CALR, CALU, CAMK2A, CAMK2N2, CAMKV, CAMSAP3, CAP1, CAPG, CAPN5, CAPNS1, CAPZA1, CAPZA2, CARD16, CARD19, CARMIL3, CARNS1, CASKIN1, CASP1, CASP3, CASP4, CASP6, CASP7, CAST, CAV1, CAV2, CAVIN1, CAVIN2, CAVIN3, CBLN1, CBR1, CBX7, CCDC3, CCDC8, CCDC89, CCL2, CCL5, CCN1, CCN2, CCN4, CCNA2, CCNB1, CCNB2, CCR1, CCR5, CCSER2, CD109, CD14, CD151, CD163, CD164, CD2, CD24, CD248, CD274, CD276, CD300A, CD300C, CD300LF, CD302, CD37, CD38, CD3D, CD4, CD40, CD44, CD48, CD52, CD53, CD58, CD63, CD69, CD74, CD86, CD9, CD93, CD99, CDC20, CDC42, CDCA7L, CDCA8, CDCP1, CDH10, CDH18, CDH20, CDH22, CDH6, CDHR1, CDK1, CDK2, CDK5R1, CDK5R2, CDKN1A, CDKN2C, CDKN3, CEBPA, CEBPB, CEBPD, CECR2, CELF3, CELF4, CELF5, CELSR3, CEND1, CENPA, CENPU, CEP55, CFAP144, CFAP90, CFAP96, CFD, CFH, CFI, CGREF1, CHADL, CHCHD2, CHD3, CHD5, CHD7, CHGA, CHGB, CHI3L1, CHI3L2, CHL1, CHODL, CHRM1, CHRNA1, CHRNA4, CHRNA9, CHRNB2, CHST1, CHST2, CHST6, CIITA, CIMAP3, CIRBP, CITED1, CKS1B, CKS2, CLASP2, CLCF1, CLEC18B, CLEC2B, CLEC4F, CLEC5A, CLEC7A, CLGN, CLIC1, CLIC4, CLU, CLVS2, CMPK2, CMTM3, CMTM5, CMTM6, CNGA3, CNN3, CNR1, CNRIP1, CNTFR, CNTN1, CNTN3, CNTNAP2, CNTNAP4, COL11A2, COL14A1, COL1A1, COL1A2, COL20A1, COL22A1, COL26A1, COL3A1, COL4A1, COL4A2, COL5A1, COL5A2, COL6A1, COL6A2, COL6A3, COL8A1, COL8A2, COLEC12, COLGALT1, COPZ2, CORO6, COTL1, COXFA4L2, CP, CPEB3, CPLX1, CPLX2, CPNE5, CPQ, CPVL, CRB2, CRIP3, CRISPLD1, CRLF1, CROT, CRTAC1, CRTC1, CRY2, CRYZ, CSDC2, CSMD3, CSNK1E, CSPG5, CSRP1, CSRP2, CST3, CST7, CSTA, CTBS, CTF1, CTHRC1, CTIF, CTNNA3, CTSA, CTSB, CTSC, CTSK, CTSL, CTSS, CTSZ, CTTNBP2, CUX2, CXCL10, CXCL11, CXCL14, CXCL16, CXCL8, CXCL9, CXCR4, CXXC4, CYB561, CYB5R1, CYBA, CYBB, CYBRD1, CYP1B1, CYP27A1, CYSTM1, CYTH1, CYTH4, CYTIP, CYTL1, D2HGDH, DAAM2, DACH2, DAP, DBNDD1, DCN, DCTD, DCX, DDIT4L, DDN, DDOST, DDX25, DEDD2, DENND2A, DENND2D, DEPP1, DES, DGCR2, DGCR6, DGKB, DHTKD1, DIP2C, DIRAS3, DISP3, DKK1, DKK3, DLG2, DLG5, DLGAP1, DLGAP3, DLGAP5, DLL1, DLL3, DMRTA2, DNAH9, DNAJB1, DNAJC12, DNALI1, DNM3, DOCK3, DOK3, DOK4, DOK6, DOP1A, DPEP1, DPP10, DPP4, DPY19L1, DPYD, DPYSL4, DRAXIN, DRC1, DRP2, DSCAM, DSCAML1, DST, DTX3L, DTX4, DUSP1, DUSP10, DUSP23, DUSP26, DUSP4, DUSP5, DUSP6, DUSP9, DYNLT3, DYNLT5, DYRK3, EBF4, ECE1, ECM2, ECRG4, ECSCR, ECT2, EDEM2, EEPD1, EFEMP1, EFEMP2, EFHC2, EFHD1, EFNB2, EFS, EGR1, EGR2, EHD2, EHD4, ELAVL2, ELAVL3, ELAVL4, ELF4, ELFN2, ELK3, ELMO1, ELN, ELOVL2, EMILIN1, EMILIN2, EMILIN3, EMP1, EMP3, EN1, ENG, ENHO, ENPEP, EPCIP, EPDR1, EPHA2, EPHB1, EPOP, EPSTI1, ERBB3, ERMN, ESM1, ETHE1, ETNPPL, ETV1, ETV4, ETV7, EVA1B, EVA1C, EVC, EVI2B, EVI5L, EXD3, EYA1, EYA2, EYA4, F11R, F13A1, F2RL1, F2RL2, F3, FA2H, FAAH, FABP5, FABP7, FAIM2, FAM107B, FAM110B, FAM110C, FAM114A1, FAM133A, FAM13C, FAM163B, FAM171A1, FAM171A2, FAM181A, FAM181B, FAM20A, FAM20C, FAM222A, FAS, FASN, FBLIM1, FBLL1, FBLN1, FBLN5, FBLN7, FBP1, FBXL16, FBXL19, FBXO17, FBXO32, FBXO41, FBXW4, FCER1G, FCGBP, FCGR1A, FCGR2A, FCGR2B, FCGR2C, FCGR3A, FCGRT, FCHSD2, FERMT1, FERMT3, FES, FGF12, FGF17, FGFBP2, FGFBP3, FGFRL1, FGL2, FHDC1, FHL3, FILIP1L, FKBP10, FKBP5, FKBP9, FLNA, FLNC, FMOD, FN1, FNDC10, FNDC3B, FOLR1, FOS, FOSL1, FOSL2, FOXJ1, FOXM1, FOXO4, FPGT, FPR1, FPR3, FRA10AC1, FRAT1, FRRS1L, FRY, FRZB, FSD1, FSTL1, FSTL5, FTL, FUCA1, FUCA2, FUT9, FXYD5, FXYD6, FXYD7, FYB1, FZD1, FZD2, FZD6, FZD7, G0S2, GABBR1, GABBR2, GABRA3, GABRB3, GABRD, GABRG1, GABRG2, GAD1, GADD45A, GADD45B, GADD45G, GAL3ST1, GAL3ST4, GALM, GALNT13, GALNT2, GALNT9, GAP43, GAPDH, GAPT, GAREM2, GAS2L3, GASK1B, GATM, GBP1, GBP2, GBP3, GBP4, GCLM, GDAP1, GDAP1L1, GDF10, GDF15, GDPD1, GDPD2, GEM, GFRA1, GGH, GIMAP2, GIMAP4, GJA1, GJA4, GJB2, GJC1, GLA, GLB1, GLCCI1, GLIPR1, GLIS3, GLMP, GLRX, GLUD1, GMFG, GMPR, GNA15, GNAI1, GNAL, GNAO1, GNB3, GNG11, GNG12, GNG4, GNG5, GNG8, GNS, GOLGA7B, GOLGA8A, GOLGA8B, GPC2, GPIHBP1, GPNMB, GPR158, GPR162, GPR17, GPR173, GPR183, GPR27, GPR3, GPR34, GPR65, GPR82, GPR84, GPRIN1, GPSM1, GPSM3, GPT, GPX1, GPX7, GPX8, GRAMD1B, GRIA2, GRIA3, GRIA4, GRID1, GRID2, GRIK1, GRIK2, GRIK4, GRIN1, GRIN2C, GRIN3A, GRN, GSAP, GSDMD, GSE1, GSTK1, GSX2, GYPC, GZMA, H1-2, H2AC25, H2AC6, H2BC12, HAMP, HAPLN1, HAPLN2, HAVCR2, HBA1, HBB, HCK, HCLS1, HCN2, HCN3, HCST, HDAC4, HDHD3, HEBP1, HECTD4, HERC5, HERC6, HES1, HES5, HES6, HEXB, HEXD, HFE, HHATL, HIF3A, HILPDA, HIP1R, HIPK2, HJURP, HK2, HK3, HLA-A, HLA-B, HLA-C, HLA-DMA, HLA-DMB, HLA-DOA, HLA-DPA1, HLA-DPB1, HLA-DQA1, HLA-DQA2, HLA-DQB1, HLA-DQB2, HLA-DRA, HLA-DRB1, HLA-DRB5, HLA-E, HLA-F, HLF, HMGN5, HMOX1, HMX1, HNRNPH3, HOPX, HOXA4, HOXA5, HOXB2, HOXB3, HOXB7, HOXC10, HOXC4, HOXD10, HOXD13, HOXD9, HP, HPCAL4, HPD, HPSE2, HR, HRH1, HRH3, HS2ST1, HS3ST3B1, HSD3B7, HSF4, HSPA12A, HSPA1B, HSPA5, HSPA6, HSPB1, HSPB6, HSPG2, HTATIP2, HTRA3, IBSP, ICAM1, IDI1, IER3, IER5L, IFI16, IFI27, IFI35, IFI44, IFI44L, IFI6, IFIH1, IFITM1, IFITM10, IFITM2, IFITM3, IFNGR2, IFT22, IFT56, IGF1R, IGF2BP2, IGFBP2, IGFBP3, IGFBP4, IGFBP5, IGFBP6, IGFBP7, IGFN1, IGIP, IGLON5, IGSF21, IGSF6, IKBIP, IL10RA, IL13RA1, IL13RA2, IL17D, IL17RC, IL18, IL1B, IL1R1, IL1RAP, IL2RG, IL32, IL3RA, IL4I1, IL6, INA, INAFM1, INSYN1, IQGAP1, IQGAP2, IQSEC3, IRAK2, IRF1, IRF7, IRX2, ISG15, ISG20, ISLR, ITGA2, ITGA3, ITGA5, ITGA7, ITGB1, ITGB2, ITGB4, ITGB5, ITPKC, JADE3, JAG1, JCHAIN, JMJD1C, JPH3, JPH4, JUN, JUNB, KANK2, KAT2A, KAT6B, KCNB1, KCND2, KCNE3, KCNE4, KCNE5, KCNH8, KCNIP2, KCNIP3, KCNJ10, KCNJ11, KCNJ8, KCNJ9, KCNK3, KCNN1, KCNN2, KCNN3, KCNQ2, KCTD4, KDELR1, KDELR2, KDELR3, KDM4B, KIAA0040, KIAA1755, KIF13A, KIF1A, KIF20A, KIF21B, KIF26A, KIF2C, KIF3A, KIF3C, KIF4A, KIF5A, KIF5C, KIZ, KLF10, KLF15, KLF6, KLHDC8A, KLHL25, KLHL26, KLHL32, KLHL4, KLK6, KLRC2, KLRC3, KLRC4, KMT2A, KPNA2, KYAT1, L1CAM, LAIR1, LAMA2, LAMA4, LAMB1, LAMB2, LAMC1, LAMC3, LAP3, LAPTM5, LASP1NB, LAT2, LATS2, LCAT, LCNL1, LCP1, LCP2, LCTL, LDAF1, LDHA, LEFTY2, LGALS1, LGALS3, LGALS3BP, LGALS9, LGI3, LGR5, LGR6, LHFPL2, LHFPL3, LHFPL4, LHFPL6, LHPP, LHX5, LIF, LILRB1, LILRB4, LIMS2, LINGO1, LIPE, LITAF, LMNA, LMO2, LMTK1, LMTK3, LOX, LOXL1, LOXL2, LOXL3, LPAR6, LRATD2, LRIG1, LRP1B, LRP4, LRRC1, LRRC20, LRRC25, LRRC32, LRRC4, LRRC42, LRRC4C, LRRC55, LRRC61, LRRC75B, LRRC8A, LRRN1, LRRN4CL, LRRTM2, LRRTM3, LRRTM4, LRTM2, LSAMP, LSM10, LSP1, LST1, LTBP1, LTBP2, LTBR, LTF, LUC7L, LUC7L3, LUM, LUZP2, LXN, LY6H, LY86, LY96, LYN, LYPLA1, LYZ, LZTS1, MACROD1, MACROH2A2, MADD, MAG, MAGEE1, MAGEH1, MAGT1, MAL, MAN1C1, MANF, MAOB, MAP1A, MAP1LC3C, MAP2, MAP2K3, MAP3K20, MAP3K6, MAP3K7CL, MAP4K5, MAPK8, MAPK8IP2, MAPK8IP3, MAPT, MARCHF4, MARCHF8, MARCKSL1, MARCO, MARVELD1, MAST1, MATCAP1, MATN2, MB21D2, MBP, MCAM, MCM2, MCUB, MDFIC, MDGA2, MDK, MDN1, MEGF11, MELK, MEOX2, MEST, MET, MEX3A, MEX3B, MFAP4, MFSD6, MGAT3, MGP, MGST1, MGST2, MICA, MICAL1, MICALL2, MILR1, MKRN3, MLF1, MLLT6, MMD2, MMP14, MMP16, MMP19, MMP2, MMP24, MMP7, MMP9, MN1, MNDA, MOB3B, MOBP, MOG, MOXD1, MR1, MRC2, MREG, MRPS15, MS4A4A, MS4A6A, MS4A7, MSN, MSR1, MST1, MT-ATP6, MT-CO1, MT-CO2, MT-CO3, MT-CYB, MT-ND1, MT-ND2, MT-ND4, MT-ND6, MT1A, MT1E, MT1G, MT1M, MT2A, MT3, MTHFD2, MTMR11, MTMR7, MTSS1, MTSS2, MTURN, MVD, MVP, MX1, MXI1, MXRA5, MXRA7, MXRA8, MYADM, MYBL2, MYBPH, MYCBP, MYCL, MYCN, MYD88, MYH14, MYH7, MYL12A, MYL12B, MYL6, MYL9, MYO16, MYO1B, MYO1F, MYO5A, MYOF, MYORG, MYRF, MYT1, MYT1L, NAGA, NALCN, NALF1, NAMPT, NAP1L2, NAP1L3, NCAM1, NCAM2, NCF2, NCF4, NCKAP1L, NDC80, NDN, NDRG2, NECAB2, NECAP2, NECTIN1, NECTIN2, NEFM, NEGR1, NEK2, NEK6, NET1, NETO1, NEU4, NFKBIZ, NGFR, NIBAN1, NID1, NIPSNAP2, NIPSNAP3A, NKAIN1, NKAIN2, NKAIN4, NKD1, NKG7, NKX2-5, NKX6-2, NLGN2, NMI, NMNAT2, NMNAT3, NNAT, NNMT, NOG, NOL4, NOP10, NOTCH1, NOXA1, NPC2, NPNT, NPPA, NPTX2, NPTXR, NPY, NQO1, NR2E1, NR2F2, NRG3, NRN1, NRP1, NRSN1, NRXN1, NRXN2, NSG2, NSUN6, NTM, NTN4, NTNG2, NTRK2, NTSR2, NUAK2, NUCB1, NUDT10, NUDT11, NUMA1, NUSAP1, NXPH1, NYAP1, OAS1, OAS2, OAS3, OASL, OCIAD2, OGA, OLFM1, OLFML2A, OLFML2B, OLFML3, OLIG1, OLIG2, OLR1, OMG, OPALIN, OPCML, OPHN1, OSBPL3, OSCAR, OSM, OSMR, OST4, OSTC, OSTF1, OTOS, OTX1, OXTR, P2RX6, P2RX7, P3H2, P4HA2, PABPC5, PABPN1, PACSIN1, PAIP2B, PAK3, PAK5, PALLD, PALM, PAM, PAMR1, PAQR6, PARP12, PARP14, PARP9, PATZ1, PBK, PC, PCBP3, PCBP4, PCDH15, PCDH18, PCDH7, PCDHB7, PCLAF, PCNA, PCOLCE, PCSK2, PCSK6, PDCD1LG2, PDE2A, PDGFA, PDGFD, PDGFRA, PDIA2, PDIA3, PDIA4, PDIA5, PDIA6, PDK3, PDK4, PDLIM1, PDLIM3, PDLIM4, PDLIM7, PDPN, PDZD4, PDZD8, PECAM1, PELI2, PEX5L, PFN1, PGAP4, PGK1, PHACTR1, PHACTR3, PHETA2, PHF11, PHF21B, PHLDA2, PHLPP1, PHYHIP, PHYHIPL, PI3, PIANP, PID1, PIGT, PIK3AP1, PIK3R1, PIM1, PIMREG, PINLYP, PIP4K2A, PIPOX, PIRT, PKIB, PKP4, PLA2G2A, PLA2G4A, PLA2G5, PLA2G6, PLAAT4, PLAT, PLAU, PLAUR, PLBD1, PLCB1, PLCH2, PLCL1, PLEK, PLEK2, PLEKHA4, PLEKHA6, PLEKHG1, PLEKHG3, PLEKHH1, PLIN2, PLIN3, PLK3, PLOD1, PLOD2, PLP1, PLP2, PLPPR1, PLPPR3, PLS3, PLSCR1, PLTP, PLVAP, PLXNB3, PLXND1, PMP22, PNCK, PNISR, PNMA3, PNMA8B, PNP, PNPLA4, PODXL2, POGLUT3, POLR2F, POLR2L, POSTN, POU6F1, PPCS, PPFIA3, PPIA, PPIC, PPM1L, PPM1M, PPP1R15A, PPP1R16B, PPP1R1A, PPP1R3B, PPP1R3E, PPP1R9A, PPP2R2C, PRDM8, PRDX1, PRDX4, PRDX6, PRF1, PRICKLE3, PRKCE, PRKCG, PRKCZ, PRLHR, PROCR, PROS1, PRPS2, PRR36, PRRT1, PRRT2, PRSS23, PRSS35, PSD, PSD2, PSMB8, PSMB9, PSRC1, PSTPIP1, PTAFR, PTCH1, PTGDS, PTGER4, PTGFRN, PTGR1, PTGS1, PTN, PTPN6, PTPRC, PTPRD, PTPRS, PTPRT, PTTG1, PTX3, PWWP3A, PYCARD, PYGL, QNG1, QPCT, RAB11FIP4, RAB13, RAB20, RAB27A, RAB32, RAB33A, RAB34, RAB36, RAB3A, RAB3C, RAB3IP, RAB42, RAC2, RAC3, RAMP3, RAP2A, RAPGEF4, RAPGEFL1, RARRES1, RARRES2, RASGEF1C, RASGRF1, RASL10A, RASSF2, RASSF4, RBM47, RBM6, RBMS1, RBP1, RBSN, RCAN1, RCOR2, RDH10, REC8, RELB, REPS2, REXO2, RFC2, RFTN1, RFTN2, RGCC, RGMB, RGN, RGR, RGS1, RGS11, RGS16, RGS19, RGS7, RGS9, RHBDL1, RHBDL3, RHOC, RHOD, RHOJ, RHPN2, RIC3, RICTOR, RIMS2, RIN1, RINL, RIPPLY2, RNASE2, RNASE3, RNASE6, RND2, RNF112, RNF135, RNF144A, RNF150, RNF19B, RNF208, RPA3, RPL39L, RPRM, RPS6KA1, RPS6KL1, RRAS, RRM2, RSAD2, RTKN, RTN1, RTN4R, RTP4, RTP5, RUBCNL, RUFY3, RUNDC3A, RUNX1, RUSC2, S100A10, S100A11, S100A13, S100A16, S100A3, S100A4, S100A6, S100A8, S100A9, S1PR3, SAA1, SAA2, SAMD11, SAMD8, SAMD9, SAMD9L, SAMSN1, SAPCD2, SASH3, SAT1, SATB1, SBF1, SBK1, SCAMP5, SCD, SCD5, SCG3, SCIN, SCN1A, SCN2B, SCN3A, SCN3B, SCNN1D, SCPEP1, SCRT1, SCRT2, SDC1, SDC2, SDC4, SEC14L5, SEC24D, SEC31B, SEC61G, SECTM1, SEL1L3, SELENOF, SELENON, SELL, SEMA3D, SEMA3F, SEMA4G, SEMA6B, SEMA6C, SEPTIN3, SEPTIN4, SERINC2, SERINC5, SERP2, SERPINA1, SERPINA3, SERPINA5, SERPINB1, SERPINB6, SERPINB8, SERPINE1, SERPINF1, SERPING1, SERPINH1, SERTAD1, SERTAD3, SETD5, SEZ6, SEZ6L, SEZ6L2, SFRP2, SFRP4, SGSM1, SH2D4A, SH3BGRL3, SH3GL2, SH3GL3, SHANK1, SHANK2, SHANK3, SHC1, SHC2, SHD, SHF, SHISA5, SHISA7, SHISAL1, SHOX2, SHROOM3, SIGLEC10, SIGLEC14, SIGLEC7, SIGLEC9, SIPA1L1, SKAP2, SLA, SLAIN1, SLAMF8, SLC11A1, SLC12A7, SLC15A3, SLC16A3, SLC16A4, SLC16A9, SLC17A7, SLC1A1, SLC1A4, SLC1A5, SLC1A6, SLC22A17, SLC22A6, SLC24A3, SLC25A18, SLC25A20, SLC25A24, SLC25A27, SLC25A43, SLC25A48, SLC27A3, SLC2A10, SLC2A3, SLC2A4RG, SLC35G2, SLC38A1, SLC39A1, SLC39A8, SLC40A1, SLC43A3, SLC44A3, SLC47A2, SLC4A3, SLC66A3, SLC6A1, SLC7A14, SLC7A7, SLC8A2, SLC8A3, SLCO1A2, SLIT1, SLITRK1, SLITRK5, SLN, SLPI, SMAD7, SMAD9, SMC4, SMIM10, SMIM18, SMIM3, SMIM45, SMOC1, SMPD3, SMS, SMYD2, SNAP25, SNAP91, SNCB, SNCG, SNORC, SNX10, SNX22, SNX32, SOCS1, SOCS2, SOCS3, SOD2, SOD3, SORCS3, SOX1, SOX3, SOX4, SOX6, SOX8, SP100, SP140L, SPA17, SPAG4, SPATA6, SPATS2L, SPHK1, SPHKAP, SPI1, SPINK8, SPOCD1, SPOCK1, SPOCK3, SPON1, SPON2, SPP1, SPRED2, SPRED3, SPRN, SPRY1, SPRY2, SPRY4, SPTBN2, SQOR, SRCIN1, SREBF2, SRGN, SRPX2, SRRM3, SSR3, SST, SSTR1, SSTR2, ST14, ST6GAL2, ST8SIA3, ST8SIA4, STAB1, STAC, STAC2, STARD10, STAT1, STC1, STEAP1, STEAP3, STING1, STK17A, STK40, STMN2, STMN4, STOX1, STUM, STX1B, STXBP1, SULF2, SULT4A1, SUMF2, SUSD4, SUSD5, SVOP, SWAP70, SYDE1, SYK, SYN1, SYNC, SYNGR1, SYNGR2, SYNPO, SYP, SYT1, SYT13, SYT4, TACC3, TAF1C, TAFA5, TAGLN, TAGLN2, TAGLN3, TAP1, TARBP1, TARS3, TBC1D1, TBKBP1, TCAP, TCEA3, TCEAL2, TCF12, TCF19, TCIM, TCIRG1, TDRP, TEAD2, TEAD3, TEAD4, TEF, TEKT1, TENT5A, TENT5B, TES, TEX26, TF, TFAP2E, TFPI, TFRC, TGFB1, TGFB1I1, TGFB2, TGFBI, TGFBR2, TGIF1, THBD, THBS1, THBS4, THEMIS2, THRA, TIFA, TIGAR, TIMP1, TIPE2, TJP2, TK1, TLCD3B, TLR1, TLR2, TLX1, TM4SF1, TM4SF18, TM7SF2, TMBIM1, TMCC2, TMCO4, TMED5, TMEFF2, TMEM100, TMEM106C, TMEM109, TMEM121B, TMEM125, TMEM130, TMEM132B, TMEM132C, TMEM145, TMEM147, TMEM151A, TMEM151B, TMEM158, TMEM176A, TMEM176B, TMEM179, TMEM185B, TMEM196, TMEM230, TMEM235, TMEM255A, TMEM271, TMEM278, TMEM35A, TMEM35B, TMEM37, TMEM51, TMEM63C, TMEM71, TMIGD3, TMOD2, TMPRSS5, TMSB10, TMSB4X, TMT1B, TNC, TNFAIP2, TNFAIP3, TNFAIP6, TNFRSF11B, TNFRSF12A, TNFRSF14, TNFRSF19, TNFRSF1A, TNFRSF1B, TNFSF10, TNFSF13B, TNK2, TNR, TNRC6C, TOM1L1, TOM1L2, TOP2A, TOX, TOX3, TPI1, TPM4, TPPP, TPPP3, TPST1, TPX2, TRAM1, TREM1, TREM2, TRIM21, TRIM22, TRIM5, TRIM67, TRIM8, TRIP10, TRIP4, TRIP6, TRO, TRPV2, TSNARE1, TSPAN11, TSPAN7, TSPO, TSPOAP1, TSPYL2, TSTD1, TTC3, TTC38, TTC9B, TTLL12, TTYH3, TUB, TUBA1B, TUBA1C, TUBB4A, TUBB6, TUBGCP6, TWIST1, TWSG1, TXLNB, TYMP, TYMS, TYROBP, UBE2C, UBE2QL1, UBE2S, UBE2T, UBXN1, UCN, UCP2, UGCG, UGT8, UNC13A, UNC5A, UNC79, UNC80, UNC93B1, UPK2, UPP1, USH1C, USP43, USP49, USP54, UST, VAMP2, VAMP5, VAMP8, VASN, VASP, VAT1L, VAV3, VAX2, VCAM1, VEGFA, VEPH1, VIM, VIPR2, VKORC1, VMP1, VOPP1, VPS51, VSIG4, VSTM2A, VSTM2B, VWA1, VWA5B2, VWF, WARS1, WASF1, WASF3, WDR1, WDR38, WDR86, WEE1, WIPF3, WIPI1, WLS, WNK2, WNT7B, WSB1, WWTR1, XKR7, XKR8, YAP1, YBX3, YIPF1, YJEFN3, YPEL4, ZBTB12, ZBTB16, ZBTB18, ZBTB42, ZBTB47, ZC3H12B, ZCCHC24, ZDHHC1, ZDHHC11B, ZDHHC12, ZDHHC22, ZEB1, ZFP36, ZFP36L2, ZFYVE16, ZHX2, ZMAT1, ZMIZ1, ZMYND11, ZMYND12, ZNF217, ZNF248, ZNF25, ZNF276, ZNF423, ZNF436, ZNF488, ZNF692, ZNF704, ZNF711, ZNF74, ZNF804A, ZYX
Column: Table_11.xlsx-Sheet1-Supplementary_Table_11_Analysis_of_differentially_expressed_genes_between_high-_and_low-PRRS_group_in_TCGA_cohort
Caption: 2865 DEGs between the high- and low-PRRS groups in TCGA and CCGA-325 cohorts, respectively (**Supplementary Table 11**)  Click here for additional data file

Paper: PMC9382657 (part 1 of 3)
